Paper: PMC11743553
Source: Rummagene, which extracts columns of genes from supplementary tables. Genes are given as human symbols even where the study used another organism, and not in the table's order.

Column: fendo-15-1508504.nxml-Table_1-Spine_level; Table1.xlsx-ControlVertebrae_NoCortVOI-Vertebra
Genes (6): CD1A CD6 CYRIB SLC25A5 CD2 CD4
